Paper: PMC12181839
Gene lists read by software from the paper's tables and supplementary files (Rummagene). Names were converted to human gene symbols, whatever the organism studied; row order is not kept.

Column: 13287_2025_4433_MOESM1_ESM.docx-2-Gene_name
Genes (15): ARG1, DCX, FOXA2, GAPDH, GBX2, IL1B, NANOG, PAX6, POU5F1, RBFOX3, SOX1, SOX9, TBR1, TGFB1, TNF
